Paper: PMC4271701
Source: Rummagene, which extracts columns of genes from supplementary tables. Genes are given as human symbols even where the study used another organism, and not in the table's order.

Column: fgene-05-00443.nxml--Geneb
Caption: high |iHS| > 3, including the regions on BTA 4, 7, 10, 11, 13, **2**  Signatures of selection in Kenyan crossbredsMDFICTRPC6TSHRFBXO11LARP5HSBP3SORCS3
Genes (6): TRPC6, SORCS3, LARP4B, TSHR, FBXO11, MDFIC
